Source: Rummagene, which extracts columns of genes from supplementary tables. Genes are given as human symbols even where the study used another organism, and not in the table's order.

Genes (18): BMP1, COL1A1, COL1A2, CREB3L1, CRTAP, FKBP10, IFITM5, P3H1, P4HB, PLOD2, PPIB, SEC24D, SERPINF1, SERPINH1, SP7, SPARC, TAPT1, TMEM38B
Column: 41598_2025_29937_MOESM1_ESM.pdf-2-Gene_name

Paper: PMC12780211
